Paper: PMC9091202
Gene lists read by software from the paper's tables and supplementary files (Rummagene). Names were converted to human gene symbols, whatever the organism studied; row order is not kept.

Column: Table1.XLSX-Sheet1-Unnamed_0
Caption: Click here for additional data file
Genes (23): ARSJ ASPM BCAT1 CKAP2 CLEC7A CTSK HELLS HIP1 HSPG2 IRF2BP2 LBR MCM3 MORC4 PPIC PSMB8 PTPRZ1 RIGI SEMA5A SOCS3 SPARC TMEM255A VIM YBX3

Column: Table1.XLSX-Sheet1-Unnamed_1
Caption: Click here for additional data file
Genes (38): BEND6 BRSK1 CACNA1E DDN DLG2 ENC1 ENHO EPHX4 FOCAD GABRD GNAL GOT1 HS6ST3 IQSEC3 L1CAM MAPK8IP2 MCTP1 MLIP MTUS2 NAP1L2 PAQR6 PLEKHH1 PPIP5K1 PPP2R2C PRKCB PSD R3HDM1 RASL10B RIMS3 RUSC2 SH3GL2 SHISA7 SLC45A4 SORCS1 SV2B SYNJ2 TMEM130 TSPOAP1
